Paper: PMC8896277
Gene lists read by software from the paper's tables and supplementary files (Rummagene). Names were converted to human gene symbols, whatever the organism studied; row order is not kept.

Column: 12967_2022_3313_MOESM1_ESM.xlsx-Table_S2-TableS2_The_33_pyroptosis-associated_genes_used_for_comprehensive_analysis; 12967_2022_3313_MOESM1_ESM.xlsx-Table_S3-Unnamed_1
Caption: INDELs, and survival data. The lists of cancer types are presented in Additional file **1**  Additional file 1: Table S1. Lists of cancer types. Table S2. The 33 pyroptosis-associated genes used for classification. Table S3. Association between pyroptosis genes mutation and prognosis among cancers. Table S4. Methylation differences for pyroptosis genes in cancers. Table S5. Correlation of DNA methylation with pyroptosis genes expression. Table S6. CTRP drug sensitivity for pyroptosis genes in cancers. Table S7. GDSC drug sensitivity for pyroptosis genes in cancers
Genes (33): AIM2, CASP1, CASP3, CASP4, CASP5, CASP6, CASP8, CASP9, ELANE, GPX4, GSDMA, GSDMB, GSDMC, GSDMD, GSDME, IL18, IL1B, IL6, NLRC4, NLRP1, NLRP2, NLRP3, NLRP6, NLRP7, NOD1, NOD2, PJVK, PLCG1, PRKACA, PYCARD, SCAF11, TIRAP, TNF

Column: 12967_2022_3313_MOESM1_ESM.xlsx-Table_S4-Unnamed_1; 12967_2022_3313_MOESM1_ESM.xlsx-Table_S5-Unnamed_1; 12967_2022_3313_MOESM1_ESM.xlsx-Table_S7-Table_S7_GDSC_drug_sensitivity_for_pyroptosis_genes_in_cancers
Genes (32): AIM2, CASP1, CASP3, CASP4, CASP5, CASP6, CASP8, CASP9, ELANE, GPX4, GSDMA, GSDMB, GSDMC, GSDMD, GSDME, IL18, IL1B, IL6, NLRC4, NLRP1, NLRP2, NLRP3, NLRP6, NLRP7, NOD1, NOD2, PJVK, PLCG1, PRKACA, PYCARD, TIRAP, TNF

Column: 12967_2022_3313_MOESM1_ESM.xlsx-Table_S6-Table_S6_CTRP_drug_sensitivity_for_pyroptosis_genes_in_cancers
Genes (31): AIM2, CASP1, CASP3, CASP4, CASP5, CASP6, CASP8, CASP9, ELANE, GPX4, GSDMB, GSDMC, GSDMD, GSDME, IL18, IL1B, IL6, NLRC4, NLRP1, NLRP2, NLRP3, NLRP6, NLRP7, NOD1, NOD2, PJVK, PLCG1, PRKACA, PYCARD, TIRAP, TNF
